Gene lists read by software from the paper's tables and supplementary files (Rummagene). Names were converted to human gene symbols, whatever the organism studied; row order is not kept.

Genes (328): MYO1B, FIP1L1, SLC4A2, LILRB2, MIEF2, PLCE1, ARHGEF16, VPS37C, TMBIM6, KDM6B, ABCD3, PBRM1, LTBP1, NRK, SLC25A35, TBC1D17, RPL23, PLOD3, MAN1A2, AP1G2, NEK9, RANBP17, FAM234A, SLC38A10, IMMP1L, ZNF248, DFFA, NPDC1, BBX, FAM81A, DHFR, REPS1, ZNF207, HNRNPA3, CASK, RAB3GAP2, GGPS1, PDE4DIP, DPYS, BZW1, FHL3, PRRC2A, ZNG1F, RC3H2, NUP210L, SMAD4, TTC39C, ANAPC1, CSNK1G1, MAP2K7, PRCP, ERG28, CTNNAL1, TMEM51, VPS28, PITPNM3, SLC28A2, U2AF1L4, SEC62, ECH1, PYM1, TRIM54, NOP58, PDLIM7, PNPLA6, COL17A1, TMEM209, DCP2, LARP7, TRA2A, GON4L, PPIL2, MCTS1, ATP5F1B, FLCN, SUPT7L, SDCCAG8, NBPF12, POLR2A, MIA3, ARAF, USP14, NEURL4, ALPL, IKZF2, CHERP, COA4, MCMDC2, STXBP2, PHYH, PLK1, ZNF789, HOMER1, PNN, COL7A1, STEEP1, CDC37, MRAS, THBS3, HNRNPU, DENND1A, TRABD2A, DHRS4, POLE2, SGTA, CDC25B, NAGA, ERBB3, THRA, CSPP1, GORASP2, ABCA7, NPAS2, PTEN, PAPOLA, ENTR1, ATP6V0A1, LAP3, IL11RA, NUP88, GGA3, ORMDL1, ATG13, SMS, ACAD10, ERRFI1, ZC3H7A, SLC39A13, NSUN3, TNS4, AKT2, TTK, CS, CCDC47, PACSIN3, WASHC3, TMEM138, IARS1, ZNF333, IRAK1, NPEPL1, SGCE, ATP6V1B1, GLRA2, SLC29A2, CBY1, GPN1, BIVM-ERCC5, GPR155, TNFRSF11A, CD33, BCOR, RANBP3, DNMT3A, SEMA6C, ATP6V0A4, C1QTNF3, MBD1, ADORA1, ARFRP1, PHF12, KMT2B, RUVBL2, AQP5, SCO1, EXOSC6, SAMD3, ATG2A, CLPTM1, SMARCB1, FUBP1, SMARCAL1, NUMA1, GPALPP1, SUPT16H, SEC24C, SZT2, ELP3, MYO1G, SNX2, NSUN5, APIP, SEPHS1, CUEDC1, MALL, DHX32, KLHDC4, MGAM, TCF4, TMX2, NEDD9, RPL22, ACTR1A, SYMPK, RABL6, FOXK2, CNTRL, DDX39A, CUL3, EIF4E2, ADAMTS7, PPRC1, EHMT2, OGDHL, ZWINT, CUL2, FOXM1, LDLR, AHCYL1, DIP2A, EPG5, TMEM214, CCDC127, STK16, NAIF1, DST, SSRP1, BBS1, ACLY, FBXO41, CDH1, SIPA1L3, SMC6, VPS9D1, ARID1B, MOSPD1, MRPS35, FARSB, CUL7, WDR62, SETD5, OTUD5, GPATCH4, KGD4, PDGFRL, EP300, RPS25, TMF1, DCP1A, TOM1L2, GTF2IRD1, SNRPC, FCGRT, CARMIL3, PTBP3, CROCC, CLK2, GEMIN6, MIER3, IAH1, C12orf57, CRISPLD1, ERLEC1, DGCR2, CDKN1B, TLE4, CALCOCO1, CNDP2, PITPNM1, LTBP3, SUMO1, RAB24, SPICE1, SUGP2, SDHAF3, DDX18, MAPK15, ITPR3, SLC12A4, DGKA, ALG13, STRAP, ACAP3, SRI, ATG4B, HERC2, CTDSP2, BNIP2, PTP4A3, CORO1C, SETD4, ABLIM3, ETS1, NCKAP5, KANK2, METTL22, SEC22A, SAXO6, RNF20, FBLIM1, PPIL3, ETS2, PSME2, CEP43, PPP2R3A, CD163L1, GMFB, RNF213, LLPH, KAZALD1, MIA2, RACK1, ERCC2, RANBP1, CSAD, FERMT2, MROH6, DHX30, ACACB, MAML3, WBP4, SNRPN, EIF4G1, SOCS7, TP53, ALDH1A3, DGKZ, TNPO3, MAP3K1, KIF21B, MCAM, ABCB10, RECQL5, KLHL12, DCAF8, BUB1B, SLC27A2, CTBP1
Column: 41467_2020_19307_MOESM5_ESM.xlsx-supplementary_data2-Gene
Caption: nc-SCMs, of which 369 passed manual review with a 5% false-positive rate (Supplementary Data **2**)  Supplementary Data 2

Genes (200): HUWE1, THRA, ZNF789, AFG1L, TBC1D19, TBCD, MAP4K3, GPNMB, CSPP1, SH3BP4, KAZALD1, SNN, UBE2D1, TMEM94, UBR5, ZNF155, UNC13B, ORMDL1, NCOR2, UBXN11, HERC1, KLHL9, ZNF83, FKBP5, SLCO1B1, DNER, IL20RB, KHNYN, CHORDC1, SGCE, NAT9, GTF2IRD1, ETV6, SNX4, RFX2, NCBP2, YTHDF3, FAM3A, TCF25, TBX3, CTDSP2, SLC9D1, DGCR2, CD70, NIBAN2, SLC67A2, PITPNM1, GART, TMEM214, CWC27, CRADD, USP9X, POMGNT2, PPIL2, GNG4, CAB39L, VPS35L, ERRFI1, THBS3, MAX, HYI, INVS, ASPSCR1, BROX, OVOL2, PLEKHS1, BANF1, SLC17A5, NUP107, GLRA2, TRIOBP, GYS1, TOR1AIP1, KXD1, AGK, TMEM54, AP1AR, PRKAG2, CD53, CPSF2, MTRR, TTC3, HINT2, DTX4, ARHGEF12, WSCD1, STC2, CUL2, GCN1, APC, HOXB2, KDM6B, BCL2L1, BTBD8, TNFRSF11A, NCAPG2, SLC28A2, PLEKHM2, CTTNBP2, EREG, EXOSC6, CNTRL, GPA33, MIA2, KCNC4, RABL6, HERC2, RMDN1, PCSK9, DDX3X, ATG13, PLEKHG4, DDX42, PHYH, PAFAH1B1, INO80B, UCKL1, GORASP2, PTP4A3, NAPB, PPRC1, PRXL2C, VPS54, ZMYND8, CAND2, PALM2AKAP2, ZNF317, FRS3, EHMT2, GCSH, MYO10, COL9A1, ITGB5, DEK, CYB5D1, MCTS1, TFR2, SUPT3H, ARFGAP1, PPIG, SCAP, CLDN4, UBE2J2, WDR5, SLC35D4, AKAP1, CEP43, PNN, GOSR2, NFE2L2, ANKFY1, GOLGA4, CHST8, AGPAT3, NCOA4, NPRL3, SCRIB, GPBP1L1, STK11, SLC14A1, TMX3, CACNA1C, GGNBP2, ATRX, ENTPD6, RALGAPB, CLASP2, CENPP, PHYKPL, INTS7, MAP1LC3B, PRKACB, LCMT1, TMEM108, FOCAD, RAB11B, UPF3A, AMZ2, PABPN1, TGOLN2, GGA2, MDM2, PNPLA7, ANKRD42, FOXA1, SLC18B1, AP5M1, PPIL3, PCNT, ALG13, SH3TC1, PPP1R2, GNPTAB, MYL6, SLC7A8, CDKN2B, MASTL, FUBP1, ABCD3, ZNF276
Column: 41467_2020_19307_MOESM4_ESM.xlsx-supplementary_data1-Gene
Caption: We applied MiSplice to 783 TCGA samples having both WGS and RNA-Seq data (Fig. **1**)  Supplementary Data 1

Paper: PMC7642382
